Gene lists read by software from the paper's tables and supplementary files (Rummagene). Names were converted to human gene symbols, whatever the organism studied; row order is not kept.

Genes (6): C2, C3, SP1, SP2, SP3, SP4
Column: plants-11-03480.nxml--Pop
Caption: based on the four subpopulations generated by STRUCTURE and three populations generated by DARwin (**Table 2**)  Genetic diversity within and among the 90-cowpea accession classified by growth habitSP1SP2SP3SP4OverallC1C2C3

Paper: PMC9780845
